Paper: PMC12894945
Gene lists read by software from the paper's tables and supplementary files (Rummagene). Names were converted to human gene symbols, whatever the organism studied; row order is not kept.

Column: 41598_2026_Article_36706.nxml-Table_1-Gene
Genes (6): BAD BAX CD2 GAPDH ICAM1 ITGB2
